Paper: PMC8200071
Source: Rummagene, which extracts columns of genes from supplementary tables. Genes are given as human symbols even where the study used another organism, and not in the table's order.

Column: cancers-13-02805.nxml--Gene
Caption: (OGG1). We only included polymorphisms with known functional relevance based on the literature (see **Table 1**)  Characteristics of the genotyped polymorphismsCATrs769214CYBAGPX1MPOOGG1SOD2SOD3
Genes (7): OGG1 SOD2 MPO CAT CYBA GPX1 SOD3
